Gene lists read by software from the paper's tables and supplementary files (Rummagene). Names were converted to human gene symbols, whatever the organism studied; row order is not kept.

Genes (124): GDF5 HABP4 JAZF1 PCSK5 PRRC2A HLA-C ITGB8 FRS2 BMP6 ZBTB4 NFIC BCKDHB H1-4 ESR1 CFAP65 HMGA1 CD79B ACAN CRADD OTUD4 SPAG17 ZFAT CDC42EP3 FBXW11 PXMP4 LTBP2 SPIN1 ADAP2 NPR3 TMEM176A L3MBTL3 GSDMC CCDC91 IGF2BP2 FNDC3B ZNF678 SERPINH1 SCMH1 FUBP3 DOT1L SH3GL3 ADAMTSL3 H1-10 PAPPA ETV6 PTPRJ RFT1 HMGA2 EFEMP1 CSH2 TENT5A PRKG2 SLC38A9 ILRUN EIF2AK3 NPPC CENPW GHSR HHIP C14orf39 CDK6 GNA12 SLIT3 PITX1 BMP2 DNMT3A PKN2 CEP120 ZBTB38 ZNF462 CABLES1 PDLIM4 SOCS5 CHCHD7 MFAP2 ACBD4 ADGRG6 ADAMTS3 DYM ZCCHC24 C17orf67 DIS3L2 IGF1R DNM3 PHF20 FGFR4 PML SUPT3H MRTFB WASHC3 KCNRG FILIP1 MEF2C SOCS2 ADAMTS17 LUZP1 PEX2 SLCO1C1 TET2 TASOR PTCH1 ANAPC10 CENPO LIN28B PLAG1 TGFB2 ZNF76 RFLNA LCORL BOD1 TRIP11 DLEU7 IPPK VIL1 LOXL1 BCKDHA SV2A NFATC4 COLGALT2 IGF2BP3 STAU1 RYBP QSOX2 TUT7
Column: 42003_2019_387_MOESM3_ESM.xlsx-Supplementary_Data_3-Unnamed_1
Caption: across all individuals produced very similar results to those reported previously in UK Biobank participants**1**  Supplementary Data

Genes (124): ZFAT ADAMTSL3 WASHC3 PML BOD1 FGFR4 ACAN CCDC91 CD79B PLAG1 ACBD4 HHIP PITX1 PRKG2 LOXL1 PKN2 QSOX2 SPAG17 CENPW SBNO1 HABP4 ZNF678 SOCS5 ZNF462 DYM GDF5 LIN28B TGFB2 C17orf67 CDC42EP3 IPPK ESR1 GSDMC PTPRJ DIS3L2 ADAP2 ADGRG6 BCKDHA NFIC IGF2BP2 ZBTB38 STAU1 PHF20 BMP2 CHCHD7 MFAP2 JAZF1 DOT1L H1-10 FILIP1 SV2A HMGA1 SLC38A9 DNM3 SPIN1 BCKDHB SLCO1C1 TET2 LTBP2 EFEMP1 SCMH1 ADAMTS3 FUBP3 LCORL KCNRG MRTFB FNDC3B CSH2 GNA12 NPR3 CFAP65 DLEU7 HLA-C PRRC2A SUPT3H VIL1 C14orf39 TUT7 SERPINH1 PDLIM4 ANAPC10 SLIT3 OTUD4 TENT5A CENPO PXMP4 ADAMTS17 SOCS2 GHSR RYBP COLGALT2 TASOR CEP120 IGF2BP3 ITGB8 FRS2 H1-4 ZNF76 NPPC RFLNA EIF2AK3 TRIP11 FBXW11 NFATC4 PEX2 ETV6 DNMT3A BMP6 IGF1R PAPPA SH3GL3 ZCCHC24 MEF2C CRADD HMGA2 TMEM176A CDK6 LUZP1 L3MBTL3 PCSK5 PTCH1 ILRUN ZBTB4 CABLES1
Column: 42003_2019_387_MOESM3_ESM.xlsx-Supplementary_Data_4-Unnamed_1
Caption: across all individuals produced very similar results to those reported previously in UK Biobank participants**1**  Supplementary Data

Paper: PMC6502837
